Paper: PMC11650424
Source: Rummagene, which extracts columns of genes from supplementary tables. Genes are given as human symbols even where the study used another organism, and not in the table's order.

Column: ADHM-13-0-s002.docx-0-Primer
Genes (27): SDHA, DSG1, GAPDH, COL1A1, TGFBR1, COL5A1, TGFB1, DSC2, DSG3, COL16A1, COL15A1, COL7A1, COL4A2, CDH3, COL8A1, DSC3, COL14A1, COL6A2, DSG4, ITGB4, COL12A1, COL11A1, HPRT1, COL6A1, DSG2, CDH1, DSC1
